Paper: PMC7166496
Source: Rummagene, which extracts columns of genes from supplementary tables. Genes are given as human symbols even where the study used another organism, and not in the table's order.

Column: JCP-234-13720-s004.xls-Vessels_1867-Gene; JCP-234-13720-s004.xls-Vessels_1867-Gene_1; JCP-234-13720-s004.xls-Vessels_1867-Gene_2
Genes (27): ACADVL, ACO2, ALDH1B1, BCKDHB, CEP63, CS, DCTN2, DLAT, ENO1, ENO3, FN1, HSD17B4, IDH1, IDH3A, ITGB1, NDUFA10, NDUFAB1, NDUFS7, NDUFV1, PGM5, PPP2R1A, RPL11, SDHA, SHMT2, TUBA1A, TXNRD2, UQCRC2

Column: JCP-234-13720-s004.xls-Valves_2036-Gene; JCP-234-13720-s004.xls-Valves_2036-Gene_1; JCP-234-13720-s004.xls-Valves_2036-Gene_2
Genes (48): ACAA1, ACAD9, ALDH9A1, ARPC2, ARPC5, C1S, CAPZB, CCT7, CMPK1, COPS5, CORO1C, DENR, DNAJB6, EEF1G, EIF2S2, EIF3E, EIF3H, ETF1, FLNA, FXN, HADHB, HK1, HSP90B1, KARS1, KIF5B, LONP1, MT-ND3, MYH11, NDUFS3, PFKL, PFKP, PGAM1, PLS3, PSMC3, PSMC5, RAD23A, RALB, RARS1, RPL11, RPL18A, RPL24, RPL7, RPS11, RPS27L, SPTBN1, TPM1, TPM3, VARS1

Column: JCP-234-13720-s004.xls-Chambers_1622-Gene; JCP-234-13720-s004.xls-Chambers_1622-Gene_1; JCP-234-13720-s004.xls-Chambers_1622-Gene_2
Genes (49): ACAA1, ACACB, ACAD9, ACADM, ACADVL, ACO2, ACSS1, AK1, ALDH4A1, ALDOA, AUH, BCKDHA, CMPK1, DLD, EEF1B2, EIF3I, EIF4A2, EIF4E, EIF4H, GAPDH, GPD2, HADHA, HIP1, HK1, HMGCLL1, HRG, IDH1, IDH3A, MRPL4, PDK2, PFKP, PGAM1, PSMB1, PSMD14, RARS1, RPL14, RPL19, RPL28, RPL38, RPL8, RPLP0, RPS2, RPS20, RPS5, RPS9, TSFM, TXNRD2, UGP2, VAMP3
